Paper: PMC5527708
Gene lists read by software from the paper's tables and supplementary files (Rummagene). Names were converted to human gene symbols, whatever the organism studied; row order is not kept.

Column: v1.xml-Table_2-Gene
Genes (12): PYHIN1, SLC22A5, TSLP, IL2RB, GSDMA, IL33, RORA, IL13, GSDMB, IL33R, SMAD3, IL18R1
